Paper: PMC7414523
Gene lists read by software from the paper's tables and supplementary files (Rummagene). Names were converted to human gene symbols, whatever the organism studied; row order is not kept.

Column: bsr-40-bsr20201261.nxml--Gene_ID
Caption: remarkable prognostic factors, which were TMC4, KLHL14, CXCR4, CCDC80, KRTCAP3, DEFB1, SYNE4 and FOXQ1 (**Table 3**)  Multivariate Cox regression selected eight DEGs correlated to patients’ OSTMC4KLHL14CXCR4CCDC80KRTCAP3DEFB1SYNE4FOXQ1
Genes (8): CCDC80 CXCR4 DEFB1 FOXQ1 KLHL14 KRTCAP3 SYNE4 TMC4
